Paper: PMC8759094
Gene lists read by software from the paper's tables and supplementary files (Rummagene). Names were converted to human gene symbols, whatever the organism studied; row order is not kept.

Column: v1.xml-Table_1-TARGET
Genes (5): PRMT3 CARM1 PRMT5 PRMT6 PRMT7
